Source: Rummagene, which extracts columns of genes from supplementary tables. Genes are given as human symbols even where the study used another organism, and not in the table's order.

Genes (10): BCL2L1, CASP3, CCND1, FOS, HIF1A, JUN, MTOR, MYC, NFKB1, STAT1
Column: v1.xml-Table_2-Target

Paper: PMC13593275
